Paper: PMC9266837
Source: Rummagene, which extracts columns of genes from supplementary tables. Genes are given as human symbols even where the study used another organism, and not in the table's order.

Column: ijms-23-06898.nxml--Gene_Symbol
Caption: in the tumour compared to the control tissue, as reported in Table 2 and **Table 3**  Downregulated genes, as resulted from the statistical comparison of melanoma vs. healthy samples (One Class Rank Product). Negative log2FC values indicate downregulation in the tumour compared to healthy tissueMAGEE1PTP4A3RN7SL1RNA28SN5RNU2−2PRPL12RPL13RPL21RPL31RPL32RPL6RPLP1RPLP2RPS17RPS26RPS28RPS8
Genes (14): MAGEE1, PTP4A3, RPL12, RPL13, RPL21, RPL31, RPL32, RPL6, RPLP1, RPLP2, RPS17, RPS26, RPS28, RPS8
